Paper: PMC6683172
Gene lists read by software from the paper's tables and supplementary files (Rummagene). Names were converted to human gene symbols, whatever the organism studied; row order is not kept.

Column: 41419_2019_1808_MOESM1_ESM.docx-1-Gene
Caption: The human monocyte cell line THP-1 constitutively expressed high levels of tmTNF-α (Supplementary Fig. **1A**)  Supplementary data-clean version
Genes (10): GAPDH, IL6, TLR4, SOCS3, TNFAIP3, OTUD5, IL10, INPP5D, ZC3H12A, SOCS1
